Paper: PMC5415204
Gene lists read by software from the paper's tables and supplementary files (Rummagene). Names were converted to human gene symbols, whatever the organism studied; row order is not kept.

Column: pgen.1006739.s010.xlsx-proteinGroups_txt-Gene_names
Caption: was undertaken. All mass spectrometry data are included in the supporting information (Supporting information **S4 File**)  Mass spectrometry dataset.(XLSX)  Click here for additional data file
Genes (1855): A2M AAAS AARS2 ABCB7 ABCD1 ABCD3 ABCF2 ABHD12 ABI1 ABLIM1 ACAD10 ACADM ACBD5 ACOT8 ACOT9 ACSF3 ACSL3 ACTB ACTL6A ADAM10 ADAMTS12 ADAMTS19 ADAR ADGRA3 ADGRB1 ADGRG1 ADGRL2 ADISSP AEBP2 AFF1 AFF4 AGBL3 AGPAT1 AGRN AHCY AHNAK AHNAK2 AIMP1 AKAP17A AKAP6 AKIP1 ALB ALDH18A1 ALDH3A2 ALDH4A1 ALDOA ALDOC ALG1 ALG3 ALKBH2 ALKBH5 ALOX12B ALYREF AMBRA1 AMMECR1L AMOT AMOTL1 AMOTL2 ANAPC1 ANKRD11 ANKRD12 ANKRD13C ANKRD17 ANXA1 ANXA5 AP2B1 AP2M1 APC APMAP ARAF ARFGEF1 ARG1 ARGLU1 ARHGAP17 ARHGAP21 ARHGAP32 ARHGEF10 ARHGEF6 ARHGEF7 ARID1A ARID1B ARID5B ARL6IP5 ASB7 ASCC1 ASCC2 ASCC3 ASH2L ASPH ATAD3A ATN1 ATP1A1 ATP2A2 ATP5F1A ATP5F1B ATP5F1C ATP5F1D ATP5MG ATP5MK ATP5PO ATPAF1 ATXN1 ATXN2 ATXN2L ATXN7 AUP1 AURKA AURKB AUTS2 AXIN1 AZGP1 BAG2 BAG3 BAG6 BAIAP2L1 BARD1 BCAP31 BCAR3 BCAS2 BCKDK BCLAF1 BLMH BMP2K BMP5 BMP7 BMS1 BNIP3L BOD1L1 BRD4 BRI3BP BRIX1 BRMS1 BRMS1L BRSK1 BSG BUB3 C14orf132 C1GALT1 C1GALT1C1 C1QBP C1orf35 C2orf68 CACHD1 CACNB2 CACTIN CAD CALML3 CALR CANX CAPN1 CAPNS1 CAPZA1 CAPZB CARM1 CARS2 CASP14 CASP8AP2 CAT CAVIN1 CBARP CBFA2T2 CBL CBLB CBLL1 CBX4 CCAR1 CCAR2 CCDC137 CCDC152 CCDC50 CCDC51 CCDC6 CCDC85C CCDC97 CCNC CCNK CCNL1 CCNL2 CCNT1 CCNT2 CCPG1 CCT2 CCT3 CCT4 CCT5 CCT6A CCT7 CCT8 CD70 CDC20 CDC37 CDC42 CDC42EP1 CDC5L CDC73 CDIPT CDK11A CDK11B CDK12 CDK9 CDSN CEBPZ CECR2 CEP135 CEP170 CEPT1 CFAP97 CFL1 CHD1 CHD7 CHD8 CHD9 CHERP CHLSN CHP1 CHRM5 CIC CIRSR CIT CITED2 CKAP2 CKAP4 CKMT1A CLEC11A CLEC16A CLK1 CLK3 CLPTM1 CLPTM1L CLTC CMSS1 CMTR1 CNIH4 CNN1 CNN2 CNN3 COA3 COBL COLGALT1 COPA CORO1C COX15 COX20 COX4I1 COX5A COX6C COXFA4 CPA4 CPEB4 CPSF1 CPSF2 CPSF3 CPSF4 CPSF6 CPSF7 CRACD CREB5 CREBBP CRTAP CRTC1 CRTC2 CRTC3 CRYAB CS CSNK1A1 CSNK1D CSNK1E CSNK1G1 CSNK2A1 CSNK2A2 CSTA CSTF1 CSTF2 CSTF2T CSTF3 CTBP2 CTIF CTNNA1 CTNNB1 CTNND1 CTSA CTSB CTSC CTSD CTTN CUL3 CWC22 CWC25 CXXC1 CYC1 CYTH1 CYTH3 DACH2 DAD1 DAP3 DAPK3 DARS1 DBN1 DBR1 DCAF13 DCAF7 DCD DCLRE1B DDB1 DDOST DDX1 DDX17 DDX18 DDX20 DDX21 DDX23 DDX24 DDX27 DDX42 DDX46 DDX47 DDX49 DDX5 DDX50 DDX52 DDX54 DDX56 DDX6 DECR1 DEPDC1B DERL1 DGCR8 DGKA DHCR24 DHCR7 DHDDS DHRS2 DHX15 DHX30 DHX33 DHX40 DHX8 DHX9 DIAPH1 DIAPH2 DIAPH3 DKC1 DLD DLG5 DLST DMXL2 DNAJA1 DNAJA2 DNAJA3 DNAJB11 DNAJB12 DNAJB14 DNAJC10 DNAJC13 DNAJC19 DNAJC8 DOCK10 DOCK6 DOCK7 DOCK9 DPF2 DPM1 DPP3 DPP9 DPY30 DRG1 DROSHA DSC1 DSC3 DSG1 DSP DTNB DTX2 DUSP11 DUSP14 DVL3 DYNLL1 DYRK1A EBNA1BP2 ECM1 EDC3 EEF1A2 EEF1B2 EEF1D EEF1G EEF2 EEPD1 EFTUD2 EI24 EIF3B EIF4A1 EIF4ENIF1 EIF4G2 EIF6 ELAVL1 ELFN1 ELFN2 ELL ELL2 ELMO2 ELOA ELOB ELOC ELOVL1 ELOVL5 EMC1 EMC2 EMC3 EMC7 EMD ENKD1 ENO1 EP300 EP400 EPC1 EPC2 EPPK1 EPRS1 ERAL1 ERBIN ERC1 ERC2 ERG ERGIC1 ERH ERLIN1 ERP29 ERP44 ESYT1 ETV6 EWSR1 EXD2 EXOSC3 EXOSC6 EXT1 EXT2 EZHIP FABP5 FADS1 FADS2 FADS3 FAF2 FAM110B FAM117B FAM120B FAM162A FAM20B FAM222B FAM241B FAM53C FAM76A FAM76B FAR1 FARP1 FARP2 FASTKD4 FAU FBL FBRS FBRSL1 FBXO21 FBXO28 FBXO44 FDXR FHL1 FHL2 FIP1L1 FKBP4 FKRP FLG FLG2 FLNA FLNB FLNC FNDC3A FNDC3B FNIP2 FOXA2 FOXJ2 FOXJ3 FRMD4A FRMD6 FTSJ1 FTSJ3 FUBP1 FUS FUT8 FZD3 FZD6 G3BP1 G3BP2 GAB2 GALC GALNS GALNT14 GALNT16 GALNT2 GALNT6 GANAB GAPDH GAR1 GAS2L3 GBX2 GCFC2 GCN1 GDF15 GGCT GGCX GGH GHDC GIT1 GIT2 GLI2 GLI3 GLUD1 GLUD2 GLYR1 GMDS GNL3 GNL3L GOLT1B GOSR1 GOSR2 GOT2 GPAA1 GPAT4 GPATCH11 GPATCH2 GPATCH3 GPATCH8 GPBP1 GPBP1L1 GPNMB GPS2 GPX8 GRB10 GRK3 GRN GRSF1 GSDMA GSE1 GSTK1 GSTP1 GTF2A1 GTF2A2 GTF3C4 GTPBP1 GTPBP10 GTPBP2 GTPBP4 H1-0 H1-10 H1-4 H4C1 H6PD HACD3 HADHA HADHB HAGH HAL HCFC1 HDAC1 HDAC2 HDAC3 HDAC9 HECA HECW2 HELZ HEXIM1 HEXIM2 HIBCH HIGD1A HIGD2A HIP1R HIPK2 HIVEP1 HLA-B HM13 HMMR HMOX1 HNRNPA0 HNRNPA2B1 HNRNPA3 HNRNPAB HNRNPC HNRNPD HNRNPDL HNRNPF HNRNPH1 HNRNPH2 HNRNPH3 HNRNPK HNRNPL HNRNPM HNRNPR HNRNPU HNRNPUL1 HOMER1 HOMER2 HOMER3 HP1BP3 HRNR HSBP1 HSD17B11 HSD17B12 HSP90AA1 HSP90AB1 HSP90B1 HSPA1A HSPA1L HSPA4 HSPA5 HSPA6 HSPA8 HSPA9 HSPB1 HSPB8 HSPBP1 HSPD1 HSPE1 HSPG2 HSPH1 HTATSF1 IARS1 ID1 IDUA IGF2BP2 IGF2BP3 IK ILF2 ILF3 IMMP2L IMMT IMPDH2 INCENP ING3 INTS10 INTS13 INTS14 INTS15 INTS3 INTS6 INVS IPPK IQGAP1 IQGAP3 IQSEC1 IQSEC2 IRF2BP2 IRS1 ISG20 ISG20L2 ITGA3 ITGB1 ITPRIPL2 JADE1 JAG1 JCAD JMJD1C JMJD6 JTB JUN JUP KALRN KANSL1 KARS1 KAT5 KAT7 KAT8 KBTBD4 KCNN4 KCTD1 KCTD10 KCTD13 KCTD15 KCTD3 KDELR1 KDELR2 KDM1A KDM6B KHDRBS1 KIAA1217 KIAA2013 KIF13B KIF1B KIF23 KIF3C KIFC1 KLHL29 KMT2E KNOP1 KPNA1 KPNA2 KPNA3 KPNA4 KPNB1 KRT1 KRT10 KRT13 KRT14 KRT16 KRT17 KRT18 KRT19 KRT2 KRT23 KRT3 KRT4 KRT5 KRT6A KRT6B KRT6C KRT77 KRT78 KRT79 KRT8 KRT80 KRT9 KRTCAP2 KTN1 LAMB2 LAMB3 LAMC2 LAMP1 LANCL2 LARP1 LARP7 LATS2 LBR LCLAT1 LDHA LDHB LEMD3 LENG1 LENG8 LETMD1 LGALS1 LGALS3 LGALS7 LLPH LMAN1 LMAN2 LMAN2L LMF2 LMNA LMNB1 LOXHD1 LOXL2 LOXL4 LPCAT1 LRCH1 LRCH3 LRCH4 LRP1 LRPAP1 LRPPRC LRRC4B LRRC4C LRRC59 LRRC7 LRRC8A LRRC8B LRRC8C LRRC8D LRRC8E LSG1 LSM1 LSM12 LSM2 LSM3 LSM4 LTBP1 LTBP3 LUC7L LUZP1 LYZ MAF MAGEA11 MAGEB2 MAGEC1 MAGED2 MAGI1 MAGT1 MALSU1 MAML1 MAML2 MAN1A2 MAP2 MAP4 MAP4K4 MAP7 MAPK1 MAPKAP1 MAPRE2 MARF1 MARK1 MARK2 MARK3 MAST4 MATR3 MAU2 MAX MAZ MBOAT7 MCAT MCCC2 MCM3 MCM5 MCM7 MCRIP1 MCRIP2 MCRS1 MDH2 ME2 MEAF6 MECP2 MED1 MED11 MED12 MED13 MED14 MED15 MED16 MED17 MED18 MED19 MED20 MED21 MED22 MED23 MED24 MED27 MED28 MED29 MED30 MED31 MED4 MED6 MED8 MEPCE METTL17 MFAP1 MFGE8 MFN2 MGAT2 MGST2 MGST3 MICALL2 MIDEAS MIF4GD MIOS MITD1 MKI67 MLEC MLLT1 MLLT3 MLLT6 MMGT1 MMP1 MN1 MND1 MNT MOGS MPC2 MPG MPHOSPH10 MPLKIP MRM2 MRPL10 MRPL12 MRPL14 MRPL15 MRPL17 MRPL30 MRPL32 MRPL37 MRPL38 MRPL4 MRPL49 MRPL58 MRPS10 MRPS11 MRPS12 MRPS16 MRPS18B MRPS2 MRPS22 MRPS23 MRPS24 MRPS27 MRPS28 MRPS30 MRPS34 MRPS35 MRPS7 MRPS9 MSH2 MSH3 MSH6 MSL3 MSMO1 MSN MT-CO2 MTBP MTCH1 MTCL1 MTG2 MTHFD1L MTIF2 MTMR3 MTREX MTUS1 MXRA8 MYBBP1A MYCBP MYH11 MYH14 MYH9 MYO1C MYOM1 MYRF NAA60 NACA NAP1L1 NARS1 NAT10 NAT14 NCCRP1 NCKAP1 NCOR1 NCOR2 NCSTN NDC1 NDE1 NDFIP1 NDUFA13 NDUFA5 NDUFA8 NDUFA9 NDUFAF6 NDUFB10 NDUFB3 NDUFS1 NDUFS2 NDUFS3 NDUFS6 NDUFS8 NELL2 NEO1 NES NF1 NFATC1 NFIB NFIC NFIX NFX1 NFYA NHERF1 NHERF2 NHP2 NHS NHSL3 NIFK NIP7 NIPBL NIPSNAP3A NKRF NLK NLRP4 NME3 NME4 NME7 NOC2L NOL12 NOL6 NOL8 NOLC1 NONO NOP10 NOP16 NOP2 NOP56 NOP58 NOTCH2 NOTCH3 NPM1 NPM3 NR4A3 NRBP1 NRG1 NRK NRP1 NSA2 NSD3 NSMAF NSRP1 NSUN5 NT5DC2 NT5DC3 NTHL1 NUAK1 NUCLEOLIN NUDCD1 NUDT21 NUFIP2 NUMA1 NUP188 NUP205 NUP93 NUP98 NUS1 NUSAP1 OAT OCIAD1 OCIAD2 ODF2 OGDH OGFR OGT ORC5 OSBPL10 OSBPL11 OSBPL9 OSGEPL1 OSTC OTUD4 OXA1L P3H1 P3H3 P3H4 P4HA1 P4HA2 P4HB PABPC1 PABPC4 PABPN1 PAF1 PAK1 PAK4 PALLD PAM PAPOLG PAPSS2 PARD3 PARD6G PARP1 PARP14 PATL1 PAXBP1 PBX1 PBX2 PBX3 PBXIP1 PCBP1 PCF11 PCGF3 PCGF5 PCID2 PCLO PCNP PCNX1 PDCD11 PDCD5 PDCD7 PDIA3 PDIA4 PDIA6 PDLIM4 PDLIM7 PDZD11 PECR PELO PER1 PERP PEX16 PGAM5 PGK1 PGRMC1 PGRMC2 PHB1 PHB2 PHC2 PHC3 PHF3 PHF5A PHF6 PHGDH PHIP PHLDA1 PHLDB2 PIAS1 PIGK PIGO PIGS PIGT PIK3R2 PIMREG PINX1 PIP PIP4K2C PISD PITHD1 PKP1 PKP2 PKP3 PLA2G4E PLBD1 PLCD3 PLD1 PLEC PLEKHA5 PLEKHA7 PLEKHG3 PLK2 PLOD1 PLOD2 PLRG1 PNKD PNP POC1A POF1B POLDIP2 POLDIP3 POLQ POLR1G POLR2A POLR2B POLR2E POLR2H POLRMT POMGNT2 PON2 POP1 PPAN PPFIA1 PPHLN1 PPIA PPIB PPIH PPIL4 PPP1CA PPP1CB PPP1CC PPP1R10 PPP1R13B PPP1R9A PPP2R1A PPP2R2A PPP4R2 PRDX1 PRDX2 PRDX3 PRDX4 PRDX6 PREB PRICKLE3 PRIM2 PRKAA1 PRKAB1 PRKAG1 PRKCI PRKCSH PRKDC PRMT1 PRMT9 PRNP PROSER1 PRP4K PRPF19 PRPF3 PRPF38A PRPF38B PRPF4 PRPF40A PRPF40B PRPF6 PRPF8 PRR14L PRR7 PSMA3 PSMA4 PSMA5 PSMA6 PSMB1 PSMB2 PSMB4 PSMB5 PSMB6 PSMC1 PSMC2 PSMC3 PSMC5 PSMD1 PSMD14 PSMD2 PSMD3 PSMD4 PSMD6 PSMD8 PSME3 PSPC1 PTBP1 PTCD3 PTDSS1 PTPN14 PTPN21 PTRH2 PUM3 PWP1 PXMP2 PYCR1 PYCR2 PYCR3 QPCTL QSOX1 QSOX2 R3HDM1 RAB11FIP5 RAB3IL1 RACK1 RAI1 RALGAPA2 RAN RANBP2 RANGAP1 RAPGEF6 RARS1 RAVER1 RAVER2 RBBP4 RBBP5 RBBP7 RBM10 RBM12B RBM14 RBM15 RBM15B RBM17 RBM25 RBM27 RBM28 RBM33 RBM42 RBM48 RBM5 RBM7 RCOR1 RDH11 RELL1 RER1 RERE RETREG3 RFC1 RFC5 RFT1 RFX7 RHBDD2 RHOF RING1 RIOK2 RIOX2 RIPK2 RMDN3 RNF111 RNF169 RNF2 RNF20 RNF40 RNF5 RNFT1 RNFT2 RNH1 RNMT RNPC3 RNPS1 ROMO1 ROR2 RP9 RPA1 RPA3 RPL10 RPL10A RPL10L RPL11 RPL12 RPL13 RPL14 RPL15 RPL17 RPL18 RPL18A RPL19 RPL21 RPL22 RPL23 RPL23A RPL24 RPL27 RPL27A RPL28 RPL29 RPL3 RPL30 RPL31 RPL32 RPL34 RPL35 RPL35A RPL36 RPL37A RPL38 RPL4 RPL5 RPL6 RPL7 RPL7A RPL8 RPL9 RPLP1 RPLP2 RPN1 RPN2 RPP14 RPP30 RPP40 RPRD1A RPRD1B RPRD2 RPS11 RPS12 RPS13 RPS14 RPS15 RPS15A RPS16 RPS18 RPS19 RPS2 RPS20 RPS21 RPS23 RPS24 RPS25 RPS27 RPS27L RPS28 RPS29 RPS3 RPS3A RPS4X RPS5 RPS6 RPS7 RPS8 RPS9 RPUSD3 RPUSD4 RRBP1 RRP12 RRP7A RRP9 RRS1 RSBN1 RSBN1L RSL1D1 RSRC1 RSRC2 RTCB RTN4 RTRAF RUVBL1 RUVBL2 RWDD2B RXRA RXRB RYBP S100A14 S100A2 S100A8 S100PBP SACK1G SAFB SAFB2 SAGE1 SAP130 SAP30 SAP30BP SAP30L SART1 SBF1 SBSN SC5D SCARF2 SCD SCD5 SCFD1 SCLY SCNM1 SCRIB SDF2 SDHC SDR9C7 SEC11A SEC13 SEC16A SEC22B SEC23A SEC23B SEC24B SEC31A SEC61A1 SEC61B SEC61G SEH1L SEMA3A SEMA6B SENP1 SENP2 SENP6 SEPSECS SEPTIN4 SERBP1 SERPINA12 SERPINB12 SERPINB2 SERPINB3 SERPINB5 SERPINB7 SERPINE1 SERPINH1 SETD1B SETD3 SETD5 SETX SF1 SF3A1 SF3A2 SF3A3 SF3B1 SF3B2 SF3B3 SF3B4 SF3B5 SF3B6 SFN SFPQ SFXN3 SFXN4 SGSH SH3BP5 SH3RF3 SHANK1 SHKBP1 SHMT2 SHROOM2 SHROOM3 SIGMAR1 SIK3 SIN3A SIN3B SINHCAF SIPA1L1 SIPA1L3 SKIC8 SKIL SKP1 SLC12A2 SLC16A1 SLC1A5 SLC25A1 SLC25A11 SLC25A12 SLC25A13 SLC25A17 SLC25A19 SLC25A22 SLC25A3 SLC25A4 SLC25A5 SLC25A6 SLC2A1 SLC30A1 SLC30A5 SLC30A6 SLC30A7 SLC31A1 SLC35B2 SLC35E1 SLC39A10 SLC39A13 SLC39A14 SLC39A6 SLC39A7 SLC3A2 SLC4A1AP SLC4A2 SLC4A7 SLC4A8 SLC67A1 SLC75A1 SLC7A5 SLF2 SLTM SMAD1 SMAD4 SMAD5 SMARCA2 SMARCA4 SMARCB1 SMARCC1 SMARCC2 SMARCD1 SMARCD2 SMARCE1 SMG6 SMG9 SMNDC1 SMPD4 SMU1 SMURF1 SMURF2 SNAPC1 SNIP1 SNRNP200 SNRNP40 SNRNP70 SNRPA SNRPA1 SNRPB2 SNRPD1 SNRPD2 SNRPD3 SNRPE SNRPF SNTB2 SNW1 SNX8 SON SOS1 SOWAHC SP3 SP6 SPACA9 SPAST SPATA2 SPATS2 SPATS2L SPCS1 SPCS2 SPCS3 SPEG SPIN1 SPOUT1 SPTBN1 SPTLC1 SPTY2D1 SQLE SREBF1 SRP14 SRP72 SRPRB SRRM2 SRSF1 SRSF3 SRSF6 SRSF7 SSB SSBP1 SSR1 SSR3 SSR4 SSRP1 STAB2 STARD13 STAU1 STIM1 STIM2 STOM STOML2 STT3B SUCLG1 SUDS3 SUFU SURF4 SUZ12 SYMPK SYNCRIP SYNE1 SYNGAP1 SZT2 TAB1 TAB2 TAB3 TACO1 TAF10 TAF12 TAF2 TAF4 TAF5 TAF6 TAF8 TAGLN2 TANC1 TANC2 TARS2 TBL1X TBL1XR1 TBPL1 TCAIM TCEANC2 TCF12 TCF20 TCF4 TCOF1 TCP1 TECR TENM2 TENM3 TENT4A TENT4B TERF1 TERF2 TERF2IP TET2 TEX30 TFIP11 TFRC TGFB1 TGFB2 TGM1 TGM3 THAP11 THOC1 THOC2 THOC5 THOC6 THRAP3 THSD7B TIMM17B TIMM21 TIMM50 TIMMDC1 TINAGL1 TINF2 TJAP1 TJP1 TJP2 TKT TLCD1 TLE1 TLE5 TM9SF3 TMA16 TMBIM6 TMCO1 TMED10 TMED2 TMED3 TMED4 TMED9 TMEM109 TMEM120A TMEM126A TMEM131 TMEM161A TMEM165 TMEM177 TMEM201 TMEM214 TMEM33 TMEM38A TMEM39B TMEM41A TMEM41B TMEM43 TMX1 TNFAIP1 TNKS TNRC18 TNS1 TOP1 TOX4 TP53 TPI1 TPM3 TPP1 TPR TRA2A TRA2B TRAM1 TRAP1 TRIM11 TRIM28 TRIM3 TRIM33 TRIM41 TRIO TRIP12 TRIP4 TRMT2A TRMT2B TRMT61B TROAP TRPT1 TRRAP TSC22D1 TSLIG3A TSPO TST TTC13 TTC14 TTC17 TTF2 TUBA1B TUBA4A TUBB TUBB3 TUBB4A TUBB4B TUBB6 TUBB8 TUBGCP2 TUBGCP3 TUBGCP4 TUBGCP6 TUFM TUSC3 TUT4 TXN TXNDC5 TYK2 TYSND1 U2AF1 U2AF2 U2SURP UBAP2 UBAP2L UBE2A UBL4A UBN1 UGT8 UNG UQCR10 UQCRC1 UQCRC2 UQCRH UQCRQ USP22 USP30 USP34 USP36 USP39 USP42 USP53 USP6NL USP7 USP9X UTP14A UTP18 UTRN VAPA VAPB VARS1 VARS2 VCP VDAC1 VDAC2 VDAC3 VEZF1 VGLL3 VIM VIRMA VKORC1 VKORC1L1 VPS13D VPS45 VRK2 WAC WARS2 WBP11 WDR1 WDR24 WDR33 WDR46 WDR48 WDR5 WDR59 WDR6 WDR62 WDR82 WRAP73 WTAP WWP1 WWP2 WWTR1 XAGE1A XRCC5 XRCC6 XRN1 XRN2 XTBD1 YAF2 YARS2 YBX1 YBX3 YIF1A YIF1B YLPM1 YME1L1 YTHDC1 YWHAE YWHAG YWHAQ YWHAZ YY1 YY2 ZBED3 ZBTB45 ZBTB8A ZC3H13 ZC3H3 ZC3H4 ZC3HAV1 ZC3HAV1L ZCCHC14 ZCCHC2 ZCCHC8 ZCRB1 ZDHHC21 ZDHHC8 ZFPL1 ZFR ZGPAT ZHX2 ZHX3 ZNF207 ZNF219 ZNF239 ZNF280B ZNF280D ZNF281 ZNF318 ZNF444 ZNF451 ZNF593 ZNF608 ZNF609 ZNF638 ZNF655 ZNF691 ZNF697 ZNF703 ZNFX1 ZNRD2 ZSCAN26

Column: pgen.1006739.s010.xlsx-Accepted-Gene_names
Caption: was undertaken. All mass spectrometry data are included in the supporting information (Supporting information **S4 File**)  Mass spectrometry dataset.(XLSX)  Click here for additional data file
Genes (1454): A2M AAAS ABCB7 ABCD3 ABCF2 ABHD12 ABI1 ABLIM1 ACAD10 ACADM ACOT8 ACOT9 ACSF3 ACTB ACTL6A ADAM10 ADAR ADGRA3 ADGRB1 ADGRG1 ADGRL2 ADISSP AFF1 AFF4 AHNAK AHNAK2 AIMP1 AKAP17A ALDH18A1 ALDH3A2 ALDH4A1 ALDOA ALG3 ALKBH2 ALKBH5 ALYREF AMBRA1 AMMECR1L AMOT AMOTL1 AMOTL2 ANAPC1 ANKRD11 ANKRD12 ANKRD17 ANXA1 AP2B1 AP2M1 APC APMAP ARAF ARG1 ARGLU1 ARHGAP17 ARHGAP21 ARHGAP32 ARHGEF7 ARID5B ARL6IP5 ASB7 ASCC3 ASH2L ASPH ATAD3A ATN1 ATP1A1 ATP2A2 ATP5F1A ATP5F1B ATP5F1C ATP5F1D ATP5MG ATP5MK ATP5PO ATPAF1 ATXN1 ATXN2 ATXN2L ATXN7 AUP1 AURKA AURKB AUTS2 AXIN1 AZGP1 BAG2 BAG3 BAG6 BAIAP2L1 BCAP31 BCKDK BLMH BMP2K BMP5 BOD1L1 BRD4 BRIX1 BRMS1 BRMS1L BSG BUB3 C1GALT1 C1GALT1C1 C1QBP C1orf35 C2orf68 CACHD1 CACNB2 CACTIN CAD CALR CANX CAPN1 CAPNS1 CARS2 CASP14 CAT CAVIN1 CBARP CBFA2T2 CBL CBLB CBLL1 CBX4 CCAR2 CCDC50 CCDC51 CCDC85C CCDC97 CCNC CCNK CCNL1 CCNT1 CCNT2 CCT2 CCT3 CCT4 CCT5 CCT6A CCT7 CCT8 CD70 CDC20 CDC37 CDC42 CDC42EP1 CDC5L CDK11A CDK11B CDK12 CDK9 CDSN CEBPZ CEP135 CEP170 CEPT1 CFAP97 CFL1 CHD1 CHD7 CHD8 CHD9 CHERP CHLSN CHP1 CHRM5 CIRSR CIT CITED2 CKAP2 CKAP4 CLEC11A CLEC16A CLK1 CLK3 CLPTM1 CLPTM1L CLTC CMSS1 CMTR1 CNIH4 CNN1 CNN2 COA3 COBL CORO1C COX15 COX20 COX4I1 COX5A COX6C COXFA4 CPEB4 CPSF1 CPSF2 CPSF3 CPSF4 CPSF6 CPSF7 CRACD CREBBP CRTAP CRTC2 CRTC3 CRYAB CS CSNK1A1 CSNK1D CSNK1E CSNK1G1 CSNK2A1 CSNK2A2 CSTA CSTF1 CSTF2 CSTF3 CTBP2 CTIF CTNNB1 CTSB CTSC CTSD CTTN CUL3 CWC25 CXXC1 CYC1 CYTH3 DAD1 DAP3 DAPK3 DARS1 DBR1 DCAF13 DCAF7 DCD DDB1 DDOST DDX1 DDX17 DDX18 DDX20 DDX21 DDX23 DDX24 DDX42 DDX46 DDX47 DDX49 DDX5 DDX52 DDX54 DDX56 DDX6 DEPDC1B DERL1 DGKA DHCR24 DHCR7 DHDDS DHRS2 DHX15 DHX30 DHX40 DHX9 DIAPH1 DIAPH2 DIAPH3 DKC1 DLG5 DLST DNAJA1 DNAJA2 DNAJA3 DNAJB11 DNAJB12 DNAJB14 DNAJC10 DNAJC8 DOCK10 DOCK6 DOCK7 DPM1 DPP9 DROSHA DSC1 DSC3 DSG1 DSP DTNB DTX2 DUSP11 DUSP14 DVL3 DYNLL1 DYRK1A EBNA1BP2 ECM1 EDC3 EEF1A2 EEF1B2 EEF1D EEF1G EEF2 EEPD1 EFTUD2 EIF3B EIF4A1 EIF4ENIF1 EIF6 ELAVL1 ELFN1 ELFN2 ELL ELL2 ELMO2 ELOA ELOB ELOC ELOVL1 EMC1 EMC3 EMC7 EMD ENKD1 ENO1 EP300 EP400 EPC1 EPC2 EPRS1 ERAL1 ERBIN ERC2 ERG ERGIC1 ERH ERLIN1 ERP29 ERP44 ESYT1 ETV6 EWSR1 EXT2 EZHIP FABP5 FADS1 FADS2 FADS3 FAM120B FAM20B FAM222B FAM53C FAM76A FAM76B FAR1 FARP1 FARP2 FAU FBL FBRS FBRSL1 FBXO21 FBXO44 FHL1 FHL2 FIP1L1 FKRP FLNA FLNC FNDC3B FOXA2 FOXJ2 FOXJ3 FRMD4A FRMD6 FTSJ1 FUS FUT8 FZD3 FZD6 G3BP1 G3BP2 GALC GALNT14 GALNT16 GALNT2 GANAB GAPDH GAS2L3 GBX2 GCFC2 GDF15 GGCX GHDC GIT1 GIT2 GLI2 GLI3 GLUD1 GLYR1 GNL3 GNL3L GOLT1B GOSR1 GOSR2 GPAA1 GPATCH11 GPATCH2 GPATCH3 GPATCH8 GPBP1 GPBP1L1 GPNMB GPS2 GPX8 GRB10 GRK3 GRN GRSF1 GSDMA GSE1 GSTK1 GSTP1 GTF2A1 GTF2A2 GTF3C4 GTPBP2 GTPBP4 H1-0 H1-10 H1-4 H4C1 H6PD HACD3 HADHA HADHB HAL HCFC1 HDAC1 HDAC2 HDAC3 HDAC9 HECW2 HELZ HEXIM1 HEXIM2 HIBCH HIGD1A HIGD2A HIP1R HIVEP1 HLA-B HMMR HMOX1 HNRNPA0 HNRNPA2B1 HNRNPA3 HNRNPAB HNRNPC HNRNPD HNRNPDL HNRNPF HNRNPH1 HNRNPK HNRNPL HNRNPM HNRNPR HNRNPU HNRNPUL1 HOMER1 HOMER2 HOMER3 HP1BP3 HSD17B11 HSD17B12 HSP90AA1 HSP90AB1 HSP90B1 HSPA1A HSPA4 HSPA5 HSPA6 HSPA8 HSPA9 HSPB1 HSPB8 HSPD1 HSPE1 HSPG2 HSPH1 HTATSF1 IARS1 ID1 IDUA IGF2BP2 IK ILF2 ILF3 IMMP2L IMPDH2 INCENP ING3 INTS10 INTS13 INTS14 INTS15 INTS3 INTS6 INVS IPPK IQGAP3 IQSEC1 IQSEC2 IRF2BP2 IRS1 ISG20 ISG20L2 ITGB1 ITPRIPL2 JADE1 JAG1 JCAD JMJD1C JMJD6 JUN JUP KANSL1 KARS1 KAT5 KAT8 KBTBD4 KCTD1 KCTD10 KCTD13 KCTD15 KCTD3 KDELR2 KDM1A KDM6B KHDRBS1 KIAA1217 KIAA2013 KIF1B KIF23 KMT2E KPNA2 KPNA3 KPNA4 KPNB1 KRT17 KRT18 KRT6B KTN1 LAMB2 LAMB3 LAMC2 LANCL2 LARP1 LARP7 LATS2 LBR LCLAT1 LDHA LDHB LEMD3 LETMD1 LGALS1 LGALS7 LMAN1 LMAN2 LMAN2L LMF2 LMNA LMNB1 LOXL2 LOXL4 LRCH1 LRCH3 LRP1 LRPAP1 LRPPRC LRRC4B LRRC4C LRRC59 LRRC7 LRRC8A LRRC8B LRRC8C LRRC8D LRRC8E LSG1 LSM12 LSM3 LSM4 LTBP1 LTBP3 LUZP1 LYZ MAGEA11 MAGEB2 MAGED2 MAGI1 MAGT1 MALSU1 MAML1 MAML2 MAN1A2 MAP2 MAP4 MAP4K4 MAPK1 MAPKAP1 MAPRE2 MARF1 MARK1 MARK2 MATR3 MAU2 MAZ MBOAT7 MCAT MCM3 MCRIP1 MCRIP2 MDH2 ME2 MEAF6 MECP2 MED1 MED11 MED12 MED14 MED15 MED16 MED17 MED18 MED19 MED20 MED21 MED22 MED23 MED24 MED30 MED31 MED4 MED6 MED8 MEPCE METTL17 MFAP1 MFGE8 MFN2 MGAT2 MICALL2 MIF4GD MIOS MITD1 MKI67 MLEC MLLT1 MLLT3 MMP1 MN1 MNT MOGS MPG MPLKIP MRM2 MRPL10 MRPL12 MRPL14 MRPL15 MRPL17 MRPL30 MRPL37 MRPL49 MRPL58 MRPS10 MRPS11 MRPS12 MRPS16 MRPS18B MRPS22 MRPS23 MRPS27 MRPS28 MRPS30 MRPS34 MRPS35 MRPS7 MRPS9 MSH2 MSH3 MSH6 MSL3 MSN MT-CO2 MTCH1 MTCL1 MTG2 MTHFD1L MTREX MTUS1 MXRA8 MYBBP1A MYCBP MYH11 MYH14 MYH9 MYRF NAP1L1 NARS1 NAT10 NAT14 NCCRP1 NCOR1 NCOR2 NDC1 NDE1 NDUFA13 NDUFA9 NDUFAF6 NDUFB3 NDUFS2 NDUFS3 NDUFS6 NDUFS8 NEO1 NES NF1 NFIB NFIC NFIX NFX1 NFYA NHERF1 NHERF2 NHP2 NHSL3 NIFK NIP7 NIPBL NIPSNAP3A NKRF NLK NME3 NME4 NOC2L NOL6 NOL8 NONO NOP10 NOP16 NOP2 NOP56 NOP58 NOTCH2 NPM1 NPM3 NRBP1 NRP1 NSMAF NSRP1 NSUN5 NT5DC2 NT5DC3 NUAK1 NUCLEOLIN NUDCD1 NUDT21 NUFIP2 NUMA1 NUP188 NUP93 NUS1 NUSAP1 OCIAD1 OCIAD2 OGDH OGFR OGT ORC5 OSBPL10 OSBPL9 OSGEPL1 OSTC OTUD4 OXA1L P3H1 P3H3 P3H4 P4HA1 P4HA2 P4HB PABPC1 PABPC4 PAK1 PAK4 PALLD PAPSS2 PARD3 PARD6G PARP14 PATL1 PAXBP1 PBX1 PBX2 PBX3 PBXIP1 PCBP1 PCF11 PCGF3 PCGF5 PCNP PCNX1 PDIA3 PDIA6 PDLIM4 PDZD11 PECR PELO PERP PEX16 PGAM5 PGRMC1 PGRMC2 PHB1 PHB2 PHC2 PHC3 PHF3 PHF5A PHF6 PHLDA1 PHLDB2 PIAS1 PIGK PIGO PIGT PIK3R2 PIMREG PINX1 PIP PISD PITHD1 PKP2 PKP3 PLCD3 PLD1 PLEC PLEKHA5 PLEKHA7 PLEKHG3 PLK2 PLOD1 PLOD2 PLRG1 PNKD POC1A POLDIP2 POLDIP3 POLQ POLR2A POLR2B POLR2H POP1 PPHLN1 PPIA PPIB PPIL4 PPP1CA PPP1CB PPP1CC PPP1R10 PPP2R1A PPP4R2 PRDX1 PRDX2 PRDX4 PREB PRICKLE3 PRIM2 PRKAA1 PRKAG1 PRKCI PRKDC PRMT1 PRNP PROSER1 PRP4K PRPF19 PRPF3 PRPF38A PRPF38B PRPF4 PRPF40A PRPF40B PRPF6 PRPF8 PRR14L PSMA3 PSMA5 PSMA6 PSMB1 PSMB5 PSMB6 PSMC1 PSMD2 PSPC1 PTBP1 PTDSS1 PTPN14 PTPN21 PUM3 PWP1 PXMP2 PYCR1 PYCR2 PYCR3 QPCTL QSOX1 QSOX2 R3HDM1 RAB11FIP5 RACK1 RAI1 RAN RANBP2 RAPGEF6 RARS1 RAVER1 RAVER2 RBBP4 RBBP5 RBBP7 RBM10 RBM12B RBM14 RBM15 RBM15B RBM17 RBM25 RBM27 RBM28 RBM33 RBM5 RBM7 RCOR1 RELL1 RER1 RERE RETREG3 RFC1 RFT1 RFX7 RHBDD2 RING1 RIOK2 RIOX2 RIPK2 RMDN3 RNF111 RNF169 RNF2 RNF20 RNF40 RNFT2 RNMT RNPS1 ROR2 RPA3 RPL10 RPL10A RPL11 RPL12 RPL13 RPL14 RPL15 RPL17 RPL18 RPL18A RPL19 RPL21 RPL22 RPL23 RPL23A RPL24 RPL27 RPL27A RPL28 RPL29 RPL3 RPL30 RPL31 RPL32 RPL34 RPL35 RPL35A RPL36 RPL37A RPL38 RPL4 RPL5 RPL6 RPL7 RPL7A RPL8 RPL9 RPLP1 RPLP2 RPN1 RPN2 RPP14 RPP30 RPP40 RPRD1B RPRD2 RPS11 RPS12 RPS13 RPS14 RPS15 RPS15A RPS16 RPS18 RPS19 RPS2 RPS20 RPS21 RPS23 RPS24 RPS25 RPS27 RPS27L RPS28 RPS29 RPS3 RPS3A RPS4X RPS5 RPS6 RPS7 RPS8 RPS9 RPUSD3 RPUSD4 RRBP1 RRP12 RRP7A RRP9 RRS1 RSBN1 RSBN1L RSL1D1 RSRC1 RSRC2 RTCB RTN4 RTRAF RUVBL1 RUVBL2 RWDD2B RXRB RYBP S100A14 S100A8 S100PBP SACK1G SAFB SAFB2 SAGE1 SAP130 SAP30 SAP30BP SART1 SBF1 SBSN SCD SCD5 SCFD1 SCLY SCNM1 SEC13 SEC16A SEC22B SEC23B SEC24B SEC31A SEC61A1 SEC61B SEH1L SEMA3A SEMA6B SENP1 SENP2 SENP6 SEPSECS SERBP1 SERPINB12 SERPINB3 SERPINE1 SERPINH1 SETD1B SETD5 SF1 SF3A1 SF3A2 SF3A3 SF3B1 SF3B2 SF3B3 SF3B4 SF3B5 SF3B6 SFPQ SFXN3 SFXN4 SH3RF3 SHANK1 SHKBP1 SHMT2 SHROOM2 SHROOM3 SIGMAR1 SIN3A SINHCAF SIPA1L1 SIPA1L3 SKIC8 SKP1 SLC12A2 SLC16A1 SLC25A1 SLC25A11 SLC25A13 SLC25A17 SLC25A19 SLC25A22 SLC25A3 SLC25A4 SLC25A5 SLC25A6 SLC2A1 SLC30A1 SLC30A5 SLC30A6 SLC30A7 SLC31A1 SLC35E1 SLC39A10 SLC39A13 SLC39A14 SLC39A6 SLC39A7 SLC3A2 SLC4A1AP SLC4A2 SLC4A7 SLC4A8 SLC67A1 SLC75A1 SLC7A5 SLF2 SLTM SMAD1 SMAD4 SMAD5 SMARCA4 SMARCB1 SMARCC1 SMARCC2 SMARCD1 SMARCD2 SMARCE1 SMG6 SMNDC1 SMPD4 SMU1 SMURF1 SMURF2 SNAPC1 SNIP1 SNRNP200 SNRNP40 SNRNP70 SNRPA SNRPA1 SNRPB2 SNRPD1 SNRPD2 SNRPD3 SNRPE SNRPF SNTB2 SNW1 SNX8 SON SOS1 SOWAHC SP3 SPAST SPATS2L SPCS2 SPEG SPIN1 SPOUT1 SPTBN1 SPTLC1 SPTY2D1 SQLE SREBF1 SRP14 SRPRB SRRM2 SRSF1 SRSF3 SRSF6 SRSF7 SSB SSBP1 SSR1 SSR4 STAU1 STIM1 STIM2 STOM STOML2 STT3B SUCLG1 SUDS3 SUFU SURF4 SYMPK SYNCRIP SYNE1 SZT2 TAB1 TAB2 TAB3 TACO1 TAF10 TAF2 TAF4 TAF5 TAF6 TAF8 TANC1 TARS2 TBL1X TBL1XR1 TBPL1 TCAIM TCEANC2 TCF12 TCF20 TCF4 TCOF1 TCP1 TECR TENM2 TENM3 TENT4A TENT4B TERF2 TERF2IP TET2 TEX30 TFIP11 TFRC TGFB1 TGFB2 TGM1 TGM3 THAP11 THOC1 THOC2 THOC5 THOC6 THRAP3 THSD7B TIMM21 TIMM50 TIMMDC1 TINAGL1 TINF2 TJAP1 TJP1 TJP2 TLCD1 TLE1 TLE5 TM9SF3 TMA16 TMCO1 TMED10 TMED2 TMED3 TMED4 TMED9 TMEM109 TMEM120A TMEM126A TMEM131 TMEM161A TMEM201 TMEM214 TMEM33 TMEM38A TMEM41B TMEM43 TNFAIP1 TNKS TNRC18 TNS1 TOP1 TOX4 TP53 TPI1 TPM3 TPP1 TPR TRA2B TRAM1 TRIM11 TRIM28 TRIM3 TRIM33 TRIO TRIP12 TRIP4 TRMT2A TRMT2B TRMT61B TRPT1 TSC22D1 TSLIG3A TST TTC13 TTC17 TTF2 TUBA1B TUBB TUBB3 TUBB4B TUBB6 TUBGCP2 TUBGCP3 TUBGCP4 TUBGCP6 TUFM TUSC3 TXN TYK2 TYSND1 U2AF1 U2AF2 U2SURP UBAP2 UBAP2L UBE2A UBN1 UGT8 UNG UQCR10 UQCRC2 UQCRH UQCRQ USP22 USP30 USP34 USP36 USP39 USP42 USP53 USP6NL USP7 USP9X UTP14A UTP18 UTRN VAPA VAPB VARS1 VARS2 VCP VDAC1 VDAC2 VEZF1 VGLL3 VIM VIRMA VKORC1 VKORC1L1 VPS13D VPS45 WAC WARS2 WDR1 WDR24 WDR33 WDR46 WDR48 WDR5 WDR59 WDR6 WDR82 WRAP73 WTAP WWP1 WWP2 WWTR1 XRCC5 XRCC6 XRN1 XRN2 XTBD1 YAF2 YARS2 YBX1 YBX3 YIF1A YIF1B YLPM1 YME1L1 YTHDC1 YWHAE YWHAZ YY1 YY2 ZBTB45 ZC3H13 ZC3H3 ZC3H4 ZCCHC14 ZCCHC8 ZCRB1 ZDHHC21 ZFPL1 ZGPAT ZHX2 ZNF239 ZNF280B ZNF281 ZNF318 ZNF451 ZNF593 ZNF608 ZNF609 ZNF638 ZNF691 ZNFX1 ZNRD2 ZSCAN26

Column: pgen.1006739.s010.xlsx-Rejeceted-Gene_names
Caption: was undertaken. All mass spectrometry data are included in the supporting information (Supporting information **S4 File**)  Mass spectrometry dataset.(XLSX)  Click here for additional data file
Genes (418): AARS2 ABCD1 ACBD5 ACSL3 ADAMTS12 ADAMTS19 AEBP2 AFF1 AGBL3 AGPAT1 AGRN AHCY AKAP6 AKIP1 ALB ALDOC ALG1 ALOX12B ANKRD13C ANXA5 ARFGEF1 ARHGEF10 ARHGEF6 ARID1A ARID1B ASCC1 ASCC2 ATXN2 ATXN2L BARD1 BCAR3 BCAS2 BCLAF1 BMP7 BMS1 BNIP3L BRD4 BRI3BP BRSK1 C14orf132 CALML3 CAPZA1 CAPZB CARM1 CASP8AP2 CCAR1 CCDC137 CCDC152 CCDC6 CCNL2 CCPG1 CDC73 CDIPT CECR2 CIC CKMT1A CNN3 COLGALT1 COPA CPA4 CPSF7 CREB5 CRTC1 CSNK1D CSTF2T CTNNA1 CTNND1 CTSA CWC22 CYTH1 DACH2 DBN1 DCLRE1B DDX27 DDX50 DECR1 DGCR8 DHX33 DHX8 DLD DMXL2 DNAJC13 DNAJC19 DOCK9 DPF2 DPP3 DPY30 DRG1 EI24 EIF4G2 ELOVL5 EMC2 EPPK1 ERC1 EXD2 EXOSC3 EXOSC6 EXT1 FAF2 FAM110B FAM117B FAM162A FAM241B FASTKD4 FBXO28 FDXR FKBP4 FLG FLG2 FLNB FNDC3A FNIP2 FTSJ3 FUBP1 GAB2 GALNS GALNT6 GAR1 GCN1 GGCT GGH GLUD2 GMDS GOT2 GPAT4 GTPBP1 GTPBP10 HAGH HECA HIPK2 HM13 HNRNPH2 HNRNPH3 HRNR HSBP1 HSPA1L HSPBP1 IGF2BP3 IMMT IQGAP1 ITGA3 JTB KALRN KAT7 KCNN4 KDELR1 KIF13B KIF3C KIFC1 KLHL29 KNOP1 KPNA1 KRT1 KRT10 KRT13 KRT14 KRT16 KRT17 KRT19 KRT2 KRT23 KRT3 KRT4 KRT5 KRT6A KRT6C KRT77 KRT78 KRT79 KRT8 KRT80 KRT9 KRTCAP2 LAMP1 LENG1 LENG8 LGALS3 LLPH LOXHD1 LPCAT1 LRCH4 LSM1 LSM2 LUC7L MAF MAGEC1 MAP7 MARK3 MAST4 MAX MCCC2 MCM5 MCM7 MCRS1 MED13 MED27 MED28 MED29 MGST2 MGST3 MIDEAS MLLT6 MMGT1 MND1 MPC2 MPHOSPH10 MRPL32 MRPL38 MRPL4 MRPS2 MRPS24 MSMO1 MTBP MTIF2 MTMR3 MYO1C MYOM1 NAA60 NACA NCKAP1 NCSTN NDFIP1 NDUFA5 NDUFA8 NDUFB10 NDUFS1 NELL2 NFATC1 NHS NLRP4 NME7 NOL12 NOLC1 NOTCH3 NR4A3 NRG1 NRK NSA2 NSD3 NTHL1 NUP205 NUP98 OAT ODF2 OGT OSBPL11 PABPN1 PAF1 PAM PAPOLG PARP1 PCID2 PCLO PDCD11 PDCD5 PDCD7 PDIA3 PDIA4 PDLIM7 PER1 PGK1 PHGDH PHIP PIGS PIP4K2C PKP1 PLA2G4E PLBD1 PNP POF1B POLR1G POLR2E POLRMT POMGNT2 PON2 PPAN PPFIA1 PPIH PPP1R13B PPP1R9A PPP2R2A PRDX3 PRDX6 PRKAB1 PRKCSH PRMT9 PRPF40A PRR7 PSMA4 PSMB2 PSMB4 PSMC2 PSMC3 PSMC5 PSMD1 PSMD14 PSMD3 PSMD4 PSMD6 PSMD8 PSME3 PTCD3 PTRH2 RAB3IL1 RALGAPA2 RANGAP1 RAVER1 RBM42 RBM48 RBM7 RDH11 RFC5 RHOF RNF5 RNFT1 RNH1 RNPC3 ROMO1 RP9 RPA1 RPL10L RPL11 RPRD1A RXRA S100A2 SAP30L SC5D SCARF2 SCRIB SDF2 SDHC SDR9C7 SEC11A SEC23A SEC61G SEPTIN4 SERPINA12 SERPINB2 SERPINB5 SERPINB7 SETD3 SETX SF3B2 SFN SGSH SH3BP5 SIK3 SIN3B SKIL SLC1A5 SLC25A12 SLC35B2 SLC4A7 SMARCA2 SMG9 SP6 SPACA9 SPATA2 SPATS2 SPCS1 SPCS3 SRP72 SSR3 SSRP1 STAB2 STARD13 SUZ12 SYNGAP1 TAF12 TAGLN2 TANC2 TBL1X TERF1 TIMM17B TKT TMBIM6 TMEM165 TMEM177 TMEM39B TMEM41A TMX1 TNS1 TRA2A TRAP1 TRIM41 TROAP TRRAP TSPO TTC14 TUBA4A TUBB4A TUBB8 TUT4 TXNDC5 UBL4A UQCRC1 VDAC3 VRK2 WBP11 WDR62 XAGE1A YWHAG YWHAQ ZBED3 ZBTB8A ZC3HAV1 ZC3HAV1L ZCCHC2 ZDHHC8 ZFR ZHX3 ZNF207 ZNF219 ZNF280D ZNF444 ZNF655 ZNF697 ZNF703

Column: pgen.1006739.s010.xlsx-Shortlist_103_summary-Gene_names
Caption: was undertaken. All mass spectrometry data are included in the supporting information (Supporting information **S4 File**)  Mass spectrometry dataset.(XLSX)  Click here for additional data file
Genes (93): ACOT8 AKAP17A ALYREF AMBRA1 C1QBP CACTIN CASP14 CCDC51 CCDC97 CHD1 CHP1 CLPTM1 CMSS1 COX4I1 CRTC2 CTNNB1 CYC1 DKC1 DOCK10 DOCK6 EEPD1 ERG FBL FOXA2 FZD6 GAS2L3 GNL3 GTPBP4 HSPA1A INCENP ING3 ISG20 LARP1 LMNA LSM4 MFGE8 MRPL17 MRPS30 MSH2 MSH3 MSH6 MYBBP1A MYH14 MYH9 NAT10 NDUFA13 NIP7 NOP2 NOP56 NOP58 NUMA1 OGDH PPHLN1 PRIM2 PWP1 RBM5 RIOK2 RMDN3 RPL23 RUVBL1 SACK1G SCD5 SCFD1 SCNM1 SEPSECS SF3B2 SHROOM3 SLC25A19 SLC25A4 SLC2A1 SLC4A1AP SNRPA1 SNRPF SSB STOM TAB3 TAF2 THOC6 TIMM21 TIMM50 TIMMDC1 TMEM43 TP53 TUBB TUSC3 UQCR10 UQCRC2 UQCRH UQCRQ YARS2 YME1L1 ZC3H3 ZNF593
